Paper: PMC9114310
Source: Rummagene, which extracts columns of genes from supplementary tables. Genes are given as human symbols even where the study used another organism, and not in the table's order.

Column: Table3.DOCX-0-Gene
Caption: Click here for additional data file
Genes (5): APOBEC3C BMP2 CASP3 CCNA2 HMGB2
